Gene lists read by software from the paper's tables and supplementary files (Rummagene). Names were converted to human gene symbols, whatever the organism studied; row order is not kept.

Genes (235): ABCA1 ABCC3 ABHD12 ABI3 ACP2 ACVR1 ADAMTS1 ADAMTS16 ADAP2 ADGRG1 ADORA3 ADRB1 AGMO AK1 ANG APBB2 ARHGAP12 ARHGAP22 ARHGAP5 ATF3 ATP8A2 B4GALT4 BASP1 BCO2 BHLHE41 BIN1 BLNK C1QA C1QB C1QC C3AR1 CABLES1 CADM1 CCL13 CCL2 CCL3L1 CCL4 CCR5 CD14 CD34 CD86 CEBPB CHST7 CKB CLSTN1 CMKLR1 CRYBB1 CRYL1 CSF1R CSF3R CST3 CTSD CTSF CTSS CTSV CTTNBP2NL CX3CR1 CXXC5 CYSLTR1 DAGLA DNAJB4 DST EBF3 EGR1 ENG ENTPD1 EPB41L2 EPN2 ETV5 EXTL3 EYA4 F11R FADS1 FCGR1A FGD2 FOS FRMD4A FRMD4B FSCN1 GAB1 GARNL3 GAS6 GBGT1 GNAQ GOLM1 GPR34 GTF2H2 H2AC4 HAVCR2 HEXB HPGDS HPS4 HSPA1A ICAM1 IL10RA IL10RB IL18 IL1A IL21R IL36R ITGA6 ITGB5 JAM2 JUN KCND1 KCNK13 KCTD12 KHDRBS3 KITLG LACC1 LAG3 LAIR1 LARGE1 LDLRAD4 LGMN LIMK1 LRP12 LRRC3 LRRC8A LTC4S LY96 MAFB MAP2K1 MEF2C MERTK MLPH MR1 MYO1B NAV2 NPL NPNT NRIP1 NUAK1 OLFML3 OPHN1 OR5V1 P2RX7 P2RY12 P2RY13 P2RY6 P3H2 P4HA1 PACC1 PAK1 PALD1 PDE3B PDGFA PDGFB PEA15 PLA2G15 PLXDC2 PLXNA4 PMEPA1 PMP22 PON3 PPFIA4 PPM1L PPP1R15A PPP1R9A PROS1 PTMS PTPRM RAB3IL1 RAB6B RAP1GDS1 RAPGEF5 RASGRP3 RBBP9 RGL1 RGMB RGS1 RHOB RILPL1 RNF180 RTN1 RTN4RL1 RYK SALL1 SALL3 SBF2 SCAMP5 SCARB2 SCOC SERPINE2 SESN1 SGCE SLC12A2 SLC1A3 SLC24A3 SLC2A5 SLC30A4 SLC46A1 SLC7A8 SLCO2B1 SNN SNX24 SOCS3 SPARC SPINT1 SPIRE1 SPSB1 ST3GAL6 STAB1 SYNGR1 TANC2 TGFA TGFB1 TGFBR1 TGFBR2 TIMP2 TJP1 TLR3 TLR4 TLR6 TLR7 TM9SF4 TMC7 TMCC3 TMEM100 TMEM119 TMEM144 TMEM64 TMEM86A TNFRSF11A TNFRSF17 TPPP TREM2 TRIM47 TSPAN3 TSPAN4 TSPAN7 TTC28 TUBGCP5 UPK1B USP2
Column: 12974_2018_1075_MOESM2_ESM.xlsx-MG468_Annotated_genes-Identified_Microglial_genes_Nature_Neuroscience
Caption: in infiltrated monocytes; however, the reduction was not so significant in microglia (Additional file **1**)  Gene data—TBI and laquinimod. Sheet 1: nCounter CodeSet Design. Sheet 2: MG468 Isoform Coverage. Sheet 3: MG468 Annotated genes. Sheet 4: Normalized data. Sheet 5: List of all detected genes. (XLSX 953 kb)

Paper: PMC5791334
